Source: Rummagene, which extracts columns of genes from supplementary tables. Genes are given as human symbols even where the study used another organism, and not in the table's order.

Genes (10): CDKN1B, CTCF, CBFB, EP300, CDH1, BRIP1, ERBB2, BRCA2, BRCA1, ERBB3
Column: cd-22-1340_table_s5_suppst5.docx-0-BCOR
Caption: VHIO-YWBC NGS panel gene list  Click here for additional data file

Genes (39): CD79B, CRKL, CDKN2A, BRD4, CHEK2, CCND3, CDH1, CDK6, CRLF2, CIC, CD79A, CREBBP, BRCA2, CEBPA, CCND1, CDKN1A, BTG1, CDK4, CHD2, CD276, CDKN2B, CDC73, CARD11, CDK8, CDKN1B, CCND2, CDK12, CHD4, EMSY, CBFB, BTK, CHEK1, CDKN2C, BRCA1, CASP8, CD274, CBL, CCNE1, BRIP1
Column: cd-22-1340_table_s1_suppst1.docx-0-BRAF
Caption: VHIO-300 NGS panel gene list  Click here for additional data file

Genes (37): EPHA5, EP300, EPHA7, ERBB3, CYLD, EZH2, CUL3, DNMT1, E2F3, ERRFI1, EGFR, ERCC4, EED, EPCAM, ERBB2, DIS3, ERCC3, ERBB4, DNMT3A, ERCC2, ERG, EPHA3, EGFL7, CTLA4, DNMT3B, DCUN1D1, DDR2, DOT1L, DAXX, ERCC5, ESR1, CTCF, CTNNA1, CTNNB1, DICER1, EPHB1, EIF1AX
Column: cd-22-1340_table_s1_suppst1.docx-0-CSF1R
Caption: VHIO-300 NGS panel gene list  Click here for additional data file

Genes (39): FGF14, GATA2, GABRA6, FLCN, GATA1, FGF19, FLT4, FOXA1, FGFR1, FAT1, FAS, FOXL2, FANCL, FANCM, FGFR3, FGF4, FANCF, GATA4, FANCG, FUBP1, GATA3, FGF3, FLT3, TENT5C, FGF6, FGF10, FLT1, FANCA, FH, FOXP1, FANCD2, ABRAXAS1, FGFR4, FANCC, FBXW7, FGF23, FGFR2, FRS2, FANCE
Column: cd-22-1340_table_s1_suppst1.docx-0-FAM123B
Caption: VHIO-300 NGS panel gene list  Click here for additional data file

Paper: PMC10551665
